Paper: PMC3008331
Source: Rummagene, which extracts columns of genes from supplementary tables. Genes are given as human symbols even where the study used another organism, and not in the table's order.

Column: v1.xml-Table_2-Unnamed_7
Genes (34): TM9SF2 OBI1 IGF1R BCAS2 PPP2R3C MTHFS RWDD3 OXA1L FBXL4 CDH12 KLF13 CLYBL GLCE APBA2 RBM17 AKAP13 VPS41 MEF2A AGL TDRD3 CCNL1 AMPD1 ZNF280D ZNF410 HMGCLL1 SPPL2A DNAH5 ASAP1 VIPAS39 MAP1B FBH1 DNAL1 PTGR2 P2RY1

Column: v1.xml-Table_2-Unnamed_8
Genes (17): SLIRP PPP2R5E USP8 ARHGAP11A VEPH1 PFKFB3 HLTF USP3 ZFYVE1 PSEN1 MESD AP4B1 STK24 SLC71A1 FBXL7 SENP8 FAM177A1
